Paper: PMC8726674
Source: Rummagene, which extracts columns of genes from supplementary tables. Genes are given as human symbols even where the study used another organism, and not in the table's order.

Column: KAUP_17_1917129.nxml--ANTIBODIES
Caption: protein levels of the dopaminergic marker TH (tyrosine-hydroxylase) by western blot (antibody referenced in **Table 1**)  List of antibodies used in western blot analysisPINK1XBP1LC3SQSTM1/p62OPTNCALCOCO2/NDP52TIMM23TOMM20H2AZ1Phospho-ubiquitin S65 UB (S65)UbiquitinPRKNMFN2HSPD1/HSP60XBP1s [p-S61A]XBP1s [p-T48A]GAPDHACTB/actinTUBB/tubulinTH (tyrosine hydroxylase)SNCABECN1
Genes (12): PRKN H2AZ1 OPTN TIMM23 MAP1LC3A BECN1 SNCA GAPDH MFN2 TOMM20 PINK1 XBP1
